Gene lists read by software from the paper's tables and supplementary files (Rummagene). Names were converted to human gene symbols, whatever the organism studied; row order is not kept.

Genes (315): H2BC7, H1-6, EDAR, KRT6A, PLA2G4F, CREG2, A2ML1, MYO7B, TAS2R38, DMBX1, MUC4, MUC2, PAX9, KRT74, DEFA5, SPINK14, COL17A1, RTP2, KLK12, OBP2B, IVL, SLC13A2, CPS1, NAT2, RHCG, WIF1, TNNC2, PAEP, CLRN3, CASP14, CCN6, LTK, IGSF9, BCAS1, CA7, FGF19, C9orf152, CRYBG2, FOXL2, PITX1, KRT81, HMGA2, ADH7, SLC26A3, RETNLB, DKK4, NTF4, SPINK7, KLK5, HOXC12, LY6K, AGBL1, MUC21, FOXD4L4, IQANK1, FXYD4, SI, ATOH1, HAVCR1, HOXC11, KRT14, LGALS9B, GPRC5A, EPHA2, IGF2BP3, CGB8, S100P, EDN2, DEFA6, MUC5AC, NUTM1, HOXD11, IGF2BP1, SDR16C5, WNT7A, TMPRSS11D, PLA2G2F, ITPKA, TMPRSS11E, SULT2B1, PRSS55, GRHL1, H2BC8, MYBPC1, SIM2, ALDH3B2, CHST5, GJB6, KRT13, TRIM15, PRSS51, FER1L6, SPAM1, HOXC13, KRT78, PSAPL1, DPPA3, COX6B2, LEMD1, RNF223, C5orf52, LY6D, H2BC14, MOGAT3, HCAR1, TAC3, HAS3, CEACAM5, LCE1E, H2BC18, PKP1, FUT3, MXD1, GDPD2, ALPG, CYP2S1, CTSV, KLK2, LRRC66, GALNT5, CLDN18, HOXB1, CYP2B6, RNF225, CYP2W1, CCK, PHLDA2, TM4SF20, C6orf15, PTGS2, EFNA2, OR1J4, BTNL3, PRB2, CA12, MROH6, LAMB3, ABHD17C, RGS6, HES2, CDHR2, NMU, TRIM31, HS3ST1, HSPA6, NPSR1, ESPN, NOX1, LIPH, SLC2A1, CDX1, PADI3, OPTC, HOXD12, GPR78, HSD11B2, UPK3B, SYTL5, IL36RN, ADGRG7, TGM5, TRIM40, MMP20, VGLL1, FOXD1, SEMA7A, ELF5, IL36G, RXFP4, TH, MUC16, C11orf86, APOBEC1, RHOV, ARL14EPL, REG4, GNGT1, EPHA7, YBX2, BTNL8, INAVA, XDH, AMELX, MYEOV, KLK15, TFF3, SLC26A9, GJB4, SACK1A, PAX7, LRRC31, HOXC10, SPDEF, BTBD16, REP15, ZIC2, KRT16, CGB5, ADAP1, PIWIL1, SERPINB3, CEACAM6, NR1I2, WFDC3, LYPD3, TBX15, ALKAL1, CBY2, GCNT3, WFDC11, BLACAT1, EMX1, SLCO1B3-SLCO1B7, LY6G6C, DHRS9, RNF103-CHMP3, RAPGEFL1, PPP1R14D, TMEM40, PRAME, LRP2, B3GNT6, ANKRD40CL, SPRR1B, ST6GALNAC1, CLCA1, GATA5, LIPK, UGT1A1, LRRIQ4, EVX1, MYRFL, OR1J1, LYZL4, KLK7, TMC7, KRT6C, KRT20, HK2, HOXB8, SERPINB5, CITED1, SLCO4A1, MYO1A, SCEL, SULT1C3, SMIM31, EREG, GBP6, WFDC12, DNAH2, UGT1A10, CDHR5, TBXT, GIP, CEACAM1, HOXD13, ADGRD2, TMPRSS11A, SAPCD2, KRT9, FGF23, PDCL2, PTK6, FOXL1, KRT4, IHH, ALPP, TUBAL3, ZNF488, TMEM238L, EVPL, PHGR1, TMPRSS4, STYK1, FOXL2NB, IQGAP3, MAGEB5, CDH17, MALL, KISS1, CREB3L3, PRB1, NECTIN4, DMRTA2, HOXA6, SEMG1, HOXA13, KLHL30, KRT5, BARX1, HSPA1A, TNNT1, KLK3, ZNF750, CALML5, EPHX4, AOC1, CSTL1, FEZF1, GPA33, MOGAT2, TLX1, TNNT2, FOXE1, H2AP, RBP3, KPNA7, MUC17, LHX1, UPK2, SRMS, CLDN4, CHP2, HOXA10
Column: 41598_2025_13196_MOESM5_ESM.xlsx-Sheet_1-Table_S4_DEGs_Log2FC_1_and_p_adj_0_05_in_pancreatic_cancer_with_high_versus_low_OVOL1_expression

Paper: PMC12304111
